Paper: PMC10691847
Source: Rummagene, which extracts columns of genes from supplementary tables. Genes are given as human symbols even where the study used another organism, and not in the table's order.

Column: pwad017_suppl_supplementary_table_s1.xlsx-hCM-DEGs_in_APOE_deficient_hCMs_compared_to_their_controls_APOE-_-_vs_APOE
Caption: three cell types, and the changes were mainly cell-type specific (Figs. 2A, S3A–C and **Table S1**)  Click here for additional data file
Genes (664): ABAT, ABCA1, ACAT2, ACBD7, ACTA2, ACTC1, ADAMTS12, ADAMTS15, ADAMTS2, ADAMTS5, ADAMTSL2, ADGRB2, ADGRG6, ADM, AFP, AIFM2, AJUBA, AK4, AKR1B1, AKR1C3, ALB, ALDH1A3, ALDH3A2, ALDH6A1, ALKAL2, AMBP, AMMECR1L, ANGPTL2, ANK1, ANKRD1, ANLN, ANO1, ANO4, ANOS1, ANTXR1, ANXA3, AOC3, AOPEP, AP1M2, APCDD1L, APLNR, APOE, APP, AQP1, ARHGAP11A, ARHGAP29, ARHGDIG, ARHGEF3, ARID5A, ARSJ, ASB11, ASCC3, ASNS, ASPM, ASPN, ASS1, ATP8B2, ATRNL1, B3GNT2, BCO2, BICDL1, BMP10, BMP6, BMPER, BNC1, BNIP3L, BST1, BUB1, C11orf87, C1QTNF3, C1orf21, C3, C6orf141, C7, CA14, CA3, CA8, CACHD1, CACNA1B, CACNA1G, CACNA2D1, CADPS2, CALB2, CALD1, CALU, CARD11, CAT, CAVIN2, CBS, CCBE1, CCDC141, CCDC184, CCDC34, CCDC60, CCDC9B, CCL21, CCN2, CCNA2, CCNB1, CCNB2, CCNYL1, CD109, CD38, CD99, CDC42EP2, CDC42EP3, CDC42EP5, CDCA3, CDH11, CDH13, CDH19, CDH4, CDH7, CDK1, CDKN1C, CDKN3, CEMIP, CENATAC, CENPA, CENPE, CENPF, CERCAM, CFAP251, CFI, CFLAR, CGN, CGREF1, CHAC1, CHST1, CHST2, CILP, CIT, CITED2, CKAP4, CLDN1, CLDN11, CLDN19, CLDN6, CLIP2, CLIP4, CLMP, CLSTN2, CLU, CNNM2, COL22A1, COL25A1, COL27A1, COL4A1, COL4A2, COL5A2, COL6A1, COL6A6, COLEC10, COLEC11, COLEC12, COLGALT1, COMP, COPZ2, COX6A2, CPED1, CPQ, CPS1, CPT1A, CPT1C, CPXM1, CRB2, CREB3L2, CREB5, CRIP2, CRISPLD1, CRLS1, CRYBG3, CSDC2, CSGALNACT1, CSMD2, CSPG4, CTSF, CUL4A, CYFIP2, CYP1B1, CYTH3, CYYR1, DAAM2, DDN, DEPDC1, DEPTOR, DHCR24, DHCR7, DHRS3, DHRS7C, DIPK2A, DKK1, DLGAP5, DOT1L, DPP10, DPYSL3, DPYSL5, DRD1, DRD2, DUSP1, DUSP4, DUSP8, DYNC1I1, DYNLT3, ECT2, EDNRB, EGR2, EHD3, ELAVL2, ELFN2, ELN, EMCN, EML1, EMP1, EMP2, ENDOD1, ENPP1, ENTPD1, EPHA2, ERBB4, ERICH5, ERLEC1, ERVH48-1, ETS2, ETV1, EXOG, EXT1, EZR, FAM110C, FBXO32, FBXO40, FCHSD2, FDFT1, FGF2, FGFR2, FGL2, FHL2, FKBP10, FKBP14, FKBP7, FLRT2, FLRT3, FLT1, FNDC3B, FNDC5, FRMD4A, FRMD6, FSHR, FST, FTH1, FXYD6, FZD8, GABRA2, GABRA5, GABRP, GADD45A, GADD45G, GALNT10, GALNT18, GALNT5, GAS2, GAS2L3, GAS7, GC, GEM, GFPT2, GFRA1, GFRA3, GLI3, GNG7, GPC1, GPC4, GPC6, GPR17, GPR22, GPRC5A, GPRC5B, GPRIN3, GPX8, GRAMD1B, GREM2, GRIA3, GRIK2, GRIK5, GSG1, GUCY1B1, GULP1, H2AX, HAPLN1, HBEGF, HCN1, HCN4, HEG1, HEPH, HEYL, HHATL, HHIP, HIC1, HMCN1, HMGA2, HMGB2, HMGCS1, HRH2, HRK, HS6ST2, HSD3B2, HSPB6, HSPB8, HTRA1, HTRA3, HUNK, IFI6, IFIT1, IFNGR2, IGDCC4, IGF1, IGF2, IGFBP2, IGFBP4, IGFBP5, IGFBP7, IL17D, IL18, IL2RB, INMT, INPP5F, IQGAP3, IRAG1, IRS2, IRX5, ITGA4, ITGA8, ITGB4, ITGB5, ITM2C, JAK2, KALRN, KCNJ3, KCNMB4, KCNQ3, KCNV1, KDELR3, KHDRBS3, KIAA1217, KIF11, KIF14, KIF20A, KIF4A, KLF5, KLF9, KLHL40, KRT18, KRT19, KRT4, KRT7, KRT8, KRT80, KY, LAD1, LAMA5, LAMC2, LAMC3, LBH, LCN1, LDB2, LDHA, LDLR, LEFTY2, LEPR, LMO3, LOXL2, LRP1, LRP2, LRRC14B, LRRC15, LRRN3, LRRN4, LSAMP, LSS, LTBP1, LZTS1, MAD2L1, MAFG, MAFK, MAGEA2B, MAN1C1, MAP1A, MAP2K6, MARCHF4, MATN2, MBOAT1, MCAM, MECOM, MEOX1, MFAP4, MFSD6, MGARP, MGAT5, MIS18BP1, MKI67, MLC1, MLLT11, MMP16, MMP24, MRC2, MSMO1, MT2A, MTSS1, MVD, MVK, MX2, MYC, MYDGF, MYH15, MYH6, MYL3, MYLK, MYLK3, MYOF, MYRF, NABP1, NAV3, NBEAL2, NCAM1, NEK2, NETO2, NIBAN1, NMNAT3, NOTCH3, NPFFR2, NPPA, NPPB, NPY, NQO1, NRK, NSDHL, NT5E, NTM, NTN1, NTRK2, NUSAP1, OCLN, ODAPH, OLFML3, OLR1, OSGIN1, OSGIN2, OSR1, OTUD1, OXTR, P2RX1, P2RY1, P3H1, P3H4, P4HA1, P4HA3, PAIP2B, PAQR6, PCOLCE, PDE3A, PDGFB, PDIA5, PDZD2, PDZRN3, PDZRN4, PHEX, PHLDB2, PHOX2A, PIMREG, PIP5K1A, PIR, PLAT, PLCXD3, PLEKHG1, PLOD1, PLPP7, PLS1, PLSCR4, PLXDC2, PODNL1, PODXL, POGLUT2, PPL, PPM1L, PRDX1, PRELP, PRKAG2, PRKG1, PROM1, PRR11, PRR15, PRR9, PSD, PTCHD1, PTGER3, PTK7, PTN, PTPRE, PTPRH, PTPRT, PTTG1, PVR, PXDN, QNG1, RAB31, RAP1GAP2, RASL12, RBM47, RDH10, REC8, REEP1, REN, RGCC, RGS2, RIN3, RNF144A, RNF152, RPL13, RPRD1B, RRAD, RSPO2, RSPO3, RTL1, RWDD2B, RXRG, S1PR1, S1PR3, SACK1D, SACK1H, SAPCD2, SAT1, SCARF2, SCUBE3, SEC24D, SEL1L3, SELENOM, SELENOP, SEMA3C, SEMA3E, SEMA7A, SEPTIN11, SERPINA1, SERPINB1, SERPINB2, SERPINF1, SESN3, SFRP5, SGCD, SH2D4A, SH3PXD2A, SH3RF3, SIRPA, SLC12A6, SLC16A12, SLC1A2, SLC1A3, SLC22A5, SLC24A3, SLC26A2, SLC28A3, SLC2A10, SLC2A2, SLC30A8, SLC3A2, SLC4A8, SLC6A4, SLC6A8, SLC7A11, SLC7A14, SLC7A5, SLCO1A2, SLCO3A1, SLIT3, SLITRK2, SMAD7, SMC4, SMS, SMYD3, SNAP25, SNTB1, SOD3, SORBS1, SORBS2, SPRR2F, SPRY1, SPSB1, SRPX, ST3GAL1, ST6GAL2, ST8SIA1, STARD4, STARD8, STIM1, STK17B, STX11, STXBP6, SYNPO2L, SYT13, TAC3, TANC1, TCF4, TCIM, TCTN3, TENM4, TENT5A, TFE3, TFPI, TGFB1, TGFB1I1, TGM2, THBS2, TIMP3, TKT, TLL1, TMEM151A, TMEM204, TMEM45A, TMEM72, TMEM97, TNFRSF21, TNNT2, TOP2A, TP53I3, TP53INP2, TPST1, TPST2, TPX2, TRIM58, TRIM9, TROAP, TSKU, TSPAN13, TSPAN15, TTC9, TTK, TUBB2B, TUFT1, TWSG1, TXNRD1, TYW3, UCK2, UNC13D, UPK1B, UPK3B, UST, VAMP5, VAT1L, VCAN, VEGFC, VSIR, WNT2B, WWC1, WWC2, XYLT1, YARS1, ZFP36L1, ZFP42, ZNF37A, ZNF440, ZNF469, ZNF502, ZNF630, ZNF704, ZXDA

Column: pwad017_suppl_supplementary_table_s1.xlsx-hCM-Unnamed_1
Caption: three cell types, and the changes were mainly cell-type specific (Figs. 2A, S3A–C and **Table S1**)  Click here for additional data file
Genes (671): ABAT, ABCA1, ACAT2, ACBD7, ACTA2, ACTC1, ADAMTS12, ADAMTS15, ADAMTS2, ADAMTS5, ADAMTSL2, ADGRB2, ADGRG6, ADM, AFP, AIFM2, AJUBA, AK4, AKR1B1, AKR1C3, ALB, ALDH1A3, ALDH3A2, ALDH6A1, ALKAL2, AMBP, AMMECR1L, ANGPTL2, ANK1, ANKRD1, ANLN, ANO1, ANO4, ANOS1, ANTXR1, ANXA3, ANXA8L1, AOC3, AOPEP, AP1M2, APCDD1L, APLNR, APOE, APP, AQP1, ARHGAP11A, ARHGAP23, ARHGAP29, ARHGDIG, ARHGEF3, ARID5A, ARSJ, ASB11, ASCC3, ASNS, ASPM, ASPN, ASS1, ATP8B2, ATRNL1, B3GNT2, BCO2, BICDL1, BMP10, BMP6, BMPER, BNC1, BNIP3L, BST1, BUB1, C11orf87, C1QTNF3, C1orf21, C3, C6orf141, C7, CA14, CA3, CA8, CACHD1, CACNA1B, CACNA1G, CACNA2D1, CADPS2, CALB2, CALD1, CALU, CARD11, CAT, CAVIN2, CBS, CCBE1, CCDC141, CCDC184, CCDC34, CCDC60, CCDC9B, CCL21, CCN2, CCNA2, CCNB1, CCNB2, CCNYL1, CD109, CD38, CD99, CDC42EP2, CDC42EP3, CDC42EP5, CDCA3, CDH11, CDH13, CDH19, CDH4, CDH7, CDK1, CDKN1C, CDKN3, CEMIP, CENATAC, CENPA, CENPE, CENPF, CERCAM, CFAP251, CFI, CFLAR, CGN, CGREF1, CHAC1, CHST1, CHST2, CILP, CIT, CITED2, CKAP4, CLDN1, CLDN11, CLDN19, CLDN6, CLIP2, CLIP4, CLMP, CLSTN2, CLU, CNNM2, COL22A1, COL25A1, COL27A1, COL4A1, COL4A2, COL5A2, COL6A1, COL6A6, COLEC10, COLEC11, COLEC12, COLGALT1, COMP, COPZ2, COX6A2, CPED1, CPQ, CPS1, CPT1A, CPT1C, CPXM1, CRB2, CREB3L2, CREB5, CRIP2, CRISPLD1, CRLS1, CRYBG3, CSDC2, CSGALNACT1, CSMD2, CSPG4, CTSF, CUL4A, CYFIP2, CYP1B1, CYTH3, CYYR1, DAAM2, DDN, DEPDC1, DEPTOR, DHCR24, DHCR7, DHRS3, DHRS7C, DIPK2A, DKK1, DLGAP5, DOT1L, DPP10, DPYSL3, DPYSL5, DRD1, DRD2, DUSP1, DUSP14, DUSP4, DUSP8, DYNC1I1, DYNLT3, ECT2, EDNRB, EGR2, EHD3, ELAVL2, ELFN2, ELN, EMCN, EML1, EMP1, EMP2, ENDOD1, ENPP1, ENTPD1, EPHA2, EPPK1, ERBB4, ERICH5, ERLEC1, ERVH48-1, ETS2, ETV1, EXOG, EXT1, EZR, FAM110C, FBXO32, FBXO40, FCHSD2, FDFT1, FGF2, FGFR2, FGL2, FHL2, FKBP10, FKBP14, FKBP7, FLRT2, FLRT3, FLT1, FNDC3B, FNDC5, FRMD4A, FRMD6, FSHR, FST, FTH1, FXYD6, FZD8, GABRA2, GABRA5, GABRP, GADD45A, GADD45G, GALNT10, GALNT18, GALNT5, GAS2, GAS2L3, GAS7, GC, GEM, GFPT2, GFRA1, GFRA3, GLI3, GNG7, GPC1, GPC4, GPC6, GPR17, GPR22, GPRC5A, GPRC5B, GPRIN3, GPX8, GRAMD1B, GREM2, GRIA3, GRIK2, GRIK5, GSG1, GUCY1B1, GULP1, H2AX, HAPLN1, HBEGF, HCN1, HCN4, HEG1, HEPH, HEYL, HHATL, HHIP, HIC1, HMCN1, HMGA2, HMGB2, HMGCS1, HRH2, HRK, HS6ST2, HSD3B2, HSPB6, HSPB8, HTRA1, HTRA3, HUNK, IFI6, IFIT1, IFNGR2, IGDCC4, IGF1, IGF2, IGFBP2, IGFBP4, IGFBP5, IGFBP7, IL17D, IL18, IL2RB, INMT, INPP5F, IQGAP3, IRAG1, IRS2, IRX5, ITGA4, ITGA8, ITGB4, ITGB5, ITM2C, JAK2, KALRN, KCNJ3, KCNMB4, KCNQ3, KCNV1, KDELR3, KHDRBS3, KIAA1217, KIF11, KIF14, KIF20A, KIF4A, KLF5, KLF9, KLHL40, KRT18, KRT19, KRT4, KRT7, KRT8, KRT80, KY, LAD1, LAMA5, LAMC2, LAMC3, LBH, LCN1, LDB2, LDHA, LDLR, LEFTY2, LEPR, LMO3, LOXL2, LRP1, LRP2, LRRC14B, LRRC15, LRRN3, LRRN4, LSAMP, LSS, LTBP1, LZTS1, MAD2L1, MAFG, MAFK, MAGEA2B, MAN1C1, MAP1A, MAP2K6, MATN2, MBOAT1, MCAM, MECOM, MEOX1, MFAP4, MFSD6, MGARP, MGAT5, MIS18BP1, MKI67, MLC1, MLLT11, MMP16, MMP24, MRC2, MSMO1, MT-ND6, MT2A, MTSS1, MVD, MVK, MX2, MYC, MYDGF, MYH15, MYH6, MYL3, MYLK, MYLK3, MYOF, MYRF, NABP1, NAV3, NBEAL2, NCAM1, NEK2, NETO2, NIBAN1, NMNAT3, NOTCH3, NPFFR2, NPPA, NPPB, NPY, NQO1, NRK, NSDHL, NT5E, NTM, NTN1, NTRK2, NUSAP1, OCLN, ODAPH, OLFML3, OLR1, OSGIN1, OSGIN2, OSR1, OTUD1, OXTR, P2RX1, P2RY1, P3H1, P3H4, P4HA1, P4HA3, PAIP2B, PAQR6, PCDH20, PCOLCE, PDE3A, PDGFB, PDIA5, PDZD2, PDZRN3, PDZRN4, PHEX, PHLDB2, PHOX2A, PIMREG, PIP5K1A, PIR, PLAT, PLCXD3, PLEKHG1, PLOD1, PLPP7, PLS1, PLSCR4, PLXDC2, PODNL1, PODXL, POGLUT2, PPL, PPM1L, PRDX1, PRELP, PRKAG2, PRKG1, PROM1, PRR11, PRR15, PRR9, PSD, PTCHD1, PTGER3, PTK7, PTN, PTPRE, PTPRH, PTPRT, PTTG1, PVR, PXDN, QNG1, RAB31, RAP1GAP2, RASL12, RBM47, RBP3, RDH10, REC8, REEP1, REN, RGCC, RGS2, RIN3, RNF144A, RNF152, RPL13, RPRD1B, RRAD, RSPO2, RSPO3, RTL1, RWDD2B, RXRG, S1PR1, S1PR3, SACK1D, SACK1H, SAPCD2, SAT1, SCARF2, SCUBE3, SEC24D, SEL1L3, SELENOM, SELENOP, SEMA3C, SEMA3E, SEMA7A, SERPINA1, SERPINB1, SERPINB2, SERPINF1, SESN3, SFRP5, SGCD, SH2D4A, SH3PXD2A, SH3RF3, SIRPA, SLC12A6, SLC16A12, SLC1A2, SLC1A3, SLC22A5, SLC24A3, SLC26A2, SLC28A3, SLC2A10, SLC2A2, SLC30A8, SLC3A2, SLC4A8, SLC6A4, SLC6A8, SLC7A11, SLC7A14, SLC7A5, SLCO1A2, SLCO3A1, SLIT3, SLITRK2, SMAD7, SMC4, SMS, SMYD3, SNAP25, SNTB1, SOD3, SORBS1, SORBS2, SPON1, SPRR2F, SPRY1, SPSB1, SRPX, ST3GAL1, ST6GAL2, ST8SIA1, STARD4, STARD8, STIM1, STK17B, STX11, STXBP6, SYNPO2L, SYT13, TAC3, TANC1, TCF4, TCIM, TCTN3, TENM4, TENT5A, TFE3, TFPI, TGFB1, TGFB1I1, TGM2, THBS2, TIMP3, TKT, TLL1, TMEM151A, TMEM204, TMEM45A, TMEM72, TMEM97, TNFRSF21, TNNT2, TOP2A, TP53I3, TP53INP2, TPST1, TPST2, TPX2, TRIM58, TRIM9, TROAP, TSKU, TSPAN13, TSPAN15, TTC9, TTK, TUBB2B, TUFT1, TWSG1, TXNRD1, TYW3, UCK2, UNC13D, UPK1B, UPK3B, UST, VAMP5, VAT1L, VCAN, VEGFC, VSIR, WNT2B, WWC1, WWC2, XYLT1, YARS1, ZFP36L1, ZFP42, ZNF229, ZNF37A, ZNF440, ZNF469, ZNF502, ZNF630, ZNF704, ZXDA
